Source: Rummagene, which extracts columns of genes from supplementary tables. Genes are given as human symbols even where the study used another organism, and not in the table's order.

Genes (73): BCO2 CACNA1G CARMIL2 CHML CNDP2 CPA6 CSNK1G1 CTPS1 DAPK1 DDHD2 DDX25 DGKD DHX8 DHX9 DNM1 DSTYK DYRK1A EED EIF2AK3 EIF2B2 EPHA6 ERBB3 ERRFI1 GLI1 GRIK5 GUCA1B HOMER1 HOXD1 JUNB KCNIP3 KLF10 LEF1 LRRC8D MAX MED1 MEOX2 MLX MORC2 MSRB2 MSX1 MTPAP NEIL1 NKX1-2 NME1 NPAS2 PFKP PHYHD1 PNLIP RASA2 RASGRP2 RHOD RHOG RHOJ ROR2 SCT SERPINB2 SFRP1 SIK2 SLC13A1 SLC25A28 SLC45A3 SLC8A1 SMAD4 SMARCAD1 SNW1 SQSTM1 SRCAP SRCIN1 TFDP2 TOX TRPM3 VDR ZC3H12B
Column: 12864_2024_10508_MOESM4_ESM.xlsx-Sheet1-Unnamed_315

Genes (73): BFAR CACNB3 CCDC88A CLPS CNOT4 CPB1 CSNK1G2 CTPS2 DAPK2 DDX1 DDX31 DGKE DHX9 DICER1 DNM1L DUS2 DYRK1B EEF1AKMT1 EIF2AK4 EIF2B3 EPHA7 ERBB4 ESR1 GLI2 GRIN2C HBEGF HOMER2 HOXD3 KDM2A KLF11 LHX1 MADD MAGT1 MECOM MED13 MLXIP MSC MSX2 MTSS1 MUSK MYF6 NEIL2 NKX2-2 NME2 NPAS4 PGM2L1 PIR PNLIPRP2 RASA4B RASGRP3 RHOG RHOH RHOQ ROS1 SEMA3F SERPINB5 SHH SLC13A2 SLC25A3 SLC45A4 SLC8A2 SMARCAL1 SMCHD1 SOSTDC1 SREK1IP1 SRP54 STAP1 SYMPK THAP7 TOX2 TRPM6 WBP2 ZC3H12C
Column: 12864_2024_10508_MOESM4_ESM.xlsx-Sheet1-Unnamed_316

Genes (74): BLK CACNG6 CLPSL2 CNOT6 COMMD1 CPB2 CSNK1G3 CYP26A1 DAPK3 DDX10 DDX3X DGKG DICER1 DIRAS2 DNM3 DYNC1LI1 DYRK2 EEF1AKMT2 EIF2B2 EIF2B4 EPHB1 ERCC4 ESR2 GLI3 GRIN3B HGF HOMER3 HR KDM5A KLF12 LHX2 MAFG MCOLN2 MECP2 MED30 MLXIPL MSGN1 MTF1 MTUS2 MYLK NEIL3 NFAT5 NKX2-3 NME4 NR1D1 PCP2 PHKG2 PLOD1 PNLIPRP3 RASAL1 RCN1 RHOH RHOJ RHOT1 RPS6KA1 SERPINB7 SLC13A3 SLC25A4 SLC46A1 SLC8A3 SMC1A SNAP47 SNF8 SRSF7 STAT3 STK16 TAF12 TCP1 THRA TOX3 TRPM7 TTR WIPI1 ZC3H12D
Column: 12864_2024_10508_MOESM4_ESM.xlsx-Sheet1-Unnamed_317

Genes (75): BLM CNGA4 CNOT6L CPD CPNE2 CSNK2A2 CTSH DAPK1 DARS2 DDX11 DDX42 DGKH DIRAS2 DIRAS3 DPH6 DYNC1LI2 DYRK3 EEF1AKMT3 EIF2B5 EIF4A2 EPHB2 ERFE ETV3 GLIS1 HIF1A HRG HSBP1 ITPR3 KDM5B KLF13 LHX4 LPL MCOLN3 MED4 MEF2A MEIS3 MSC MSH2 MXD1 MYBPC1 MYLK2 NFU1 NFYC NKX2-4 NME6 NR1D2 PI4K2A PLEKHG2 PLOD2 PNPLA3 RASGRP1 RCN2 RHOQ RHOU RND1 RPS6KA2 SERPINB9 SLC15A1 SLC25A5 SLC4A10 SLC8B1 SMC1B SNX1 SPG7 ST18 STK25 STRIP1 TAF5L TJP1 TOR1B TP63 TRPM8 UCN2 WWP2 ZCCHC4
Column: 12864_2024_10508_MOESM4_ESM.xlsx-Sheet1-Unnamed_318

Genes (75): BLVRA COL1A1 CPE CPNE6 CTBP2 DAPK2 DBI DDX18 DDX23 DDX43 DEPDC5 DGKI DIRAS3 DMC1 DSTYK DYNC2H1 DYRK4 EEF2K EIF4A3 ELMO1 EPHB3 ESD EXOC2 GLIS2 HMGA1 HSF2 HSPA8 KCNIP2 KDM6A KLF14 LHX5 LRRC15 MCU MEF2B MEOX2 MSGN1 MSTN MXD4 MYH1 MYLK4 NFX1 NKX2-1 NKX2-5 NME7 NR1H2 NR1I3 PI4K2B PNPLA6 POR RAB3IP RBP1 REPS1 RHOT1 RHOV RND2 RPS6KA3 SERPINC1 SLC15A2 SLC26A1 SLC4A5 SLC9A1 SMC2 SNX2 SPPL2A STK38 SUFU SUV39H1 TAF6L TJP2 TOR2A TPR TRPV1 VEGFB XPC ZGRF1
Column: 12864_2024_10508_MOESM4_ESM.xlsx-Sheet1-Unnamed_319

Genes (74): BMI1 COL2A1 CPM CTH CYTH3 DAPK3 DCAKD DDX20 DDX47 DGKK DGKQ DIRAS1 DMC1 DNA2 DYNC1LI1 DYRK1A DZIP3 EGFR EIF4G1 ELMOD1 EPHB4 ESR1 EXOC5 GLIS3 HPS1 HTR1A IKZF1 KCNJ10 KLF10 KLF15 LHX6 LRRK2 MCUB MEF2C MSX1 MTHFD1L MXI1 MYF6 MYH11 MYO3B NFXL1 NKX2-6 NKX3-1 NME9 NR1H4 NR2E1 PIK3C2A PNPLA8 PRDX1 RALGDS RBP2 REPS2 RHOU RIT1 RND3 RPS6KA4 SERPINE2 SLC15A4 SLC4A7 SLC9A2 SMC3 SNX9 SPPL2B STK38L SUV39H2 SV2A TLE2 TLN1 TPPP TRIM24 TRPV2 VGF YAP1 ZRANB3
Column: 12864_2024_10508_MOESM4_ESM.xlsx-Sheet1-Unnamed_320

Genes (75): AARS2 BMP1 COL3A1 CPN1 CTPS1 DAPP1 DCLK1 DDX21 DDX49 DGKZ DNA2 DNAH10 DOC2A DYNC1LI2 DYRK1B EED EGLN3 ELMOD2 ENPP1 EPHB6 ETS1 EVI5L EZR GLYR1 GRIK5 HPS4 IAPP IKZF2 KCNJ13 KLF11 KLF2 LHX9 LUM MEF2D MFSD1 MSX2 MTPAP MYB MYH14 N4BP2 NFAT5 NKX2-8 NMRK2 NOC2L NPEPL1 NR2C1 NRL PIK3C2B POLG PRDX3 RANBP1 RBP4 RGN RHOV RND1 RNF13 RPS6KA5 SERPINE3 SLC17A8 SLC26A11 SLC4A8 SLC9A3 SMC5 SOX6 SPPL3 SYK TAB2 TAOK2 TLE6 TNNI3 TRAP1 TRIM37 TRPV3 WFIKKN1 YEATS2
Column: 12864_2024_10508_MOESM4_ESM.xlsx-Sheet1-Unnamed_321

Genes (75): ANKLE1 BMP2K COL5A2 CPO CTPS2 DARS2 DCLK2 DDX24 DDX50 DGUOK DNAH10 DNAH11 DYNC2H1 DYRK2 EEF1AKMT1 EIF2AK1 ELMOD3 ENTPD1 EPN1 ERBB2 EWSR1 F2RL1 GAS6 GPBP1 GRIN2C IAPP IBSP IKZF3 KCNK17 KLF12 KLF3 LIN28B LYN MEIS1 MTF1 MTTP MYBL1 MYH15 NAGK NFYC NKX3-2 NOL9 NPEPPS NR2C2 PHOX2A PIK3C2G PKN1 PON1 PRDX4 RANGRF RBP7 RHBDL3 RIT1 RND2 RNF138 RPS6KA6 SERPING1 SLC18A1 SLC26A3 SLC5A2 SLC71A1 SLC9A4 SMC6 SPPL2A ST14 SYN1 TADA2A TGFBR3L TMF1 TP63 TRIM23 TRPV4 TSHZ3 WNT10B YWHAZ
Column: 12864_2024_10508_MOESM4_ESM.xlsx-Sheet1-Unnamed_322

Genes (73): APEX1 BMPR1A COLEC11 CPS1 CUBN DBH DCLK3 DDX25 DDX52 DHX15 DNAH11 DNAH12 DYRK1A DYRK3 EEF1AKMT2 EIF2AK2 ELP3 ENTPD7 EPN3 ERBB3 EXOSC8 F3 GDI1 GRHL1 GRIN3B IKZF5 KCNK4 KLF13 KLF4 LMX1A LZTFL1 MEIS2 MTF2 MTUS2 MYBL2 MYH2 NAGS NKX6-1 NPR1 NQO2 NR1I3 NR2E3 PIK3C3 PITX3 PON2 PRDX6 PSMC5 RASA3 RHOT1 RLBP1 RND1 RND3 RNF41 RPS6KB1 SERPINH1 SLC18A2 SLC26A4 SLC5A3 SLC71A2 SLC9A6 SMCHD1 SPPL2B STAMBP TADA2B TCF3 TRA2B TRIM32 TSPOAP1 TSPYL2 TSSK1B TUBB1 WNT3A YY1
Column: 12864_2024_10508_MOESM4_ESM.xlsx-Sheet1-Unnamed_323

Genes (71): BMPR1B BUD23 COMP CPSF3 CXXC5 DBT DCN DDX31 DDX53 DHX35 DNAH12 DNAH17 DYRK1B DYRK4 EEF1AKMT3 EIF2AK3 ELP4 EP400 ERBB4 ESYT1 EXT1 FADD GMIP GRHL2 INSM1 ITPR3 KCNK7 KLF14 KLF5 LMX1B MADCAM1 MEOX1 MFSD2A MXD1 MYC MYH7 NEK1 NKX6-3 NPR2 NR1D1 NR2E1 NR3C1 PIK3CA PLSCR1 PON3 PRODH2 PTPN2 RASGRP4 RND2 ROR2 RORA RPS6KB2 RPTN RRAGA SERPINI1 SLC19A1 SLC26A5 SLC5A5 SLC9A7 SNRNP200 SPPL3 STAMBPL1 TCEA2 TCF7L2 TRADD TSPYL5 TSSK4 TTYH2 UPF1 USP22 ZBTB16
Column: 12864_2024_10508_MOESM4_ESM.xlsx-Sheet1-Unnamed_324

Genes (71): BMPR2 CHD4 COX17 CPXM2 CYGB DCAKD DCTPP1 DDX3X DDX54 DHX36 DNAH17 DNAH3 DYRK2 ECI2 EEF2K EIF2AK4 EPGN EPHA1 ERCC3 EXOC8 EZR FAF1 GPRC5B GRHL3 INSM2 KCNIP2 KCNN1 KLF15 KLF6 LRRFIP1 MAIP1 MESP1 MFSD2B MXD4 MYCN MYH7B NEK10 NOBOX NR1D2 NR4A2 NRK NRL PIK3CB POP1 PTGES RARG RCC1 RND3 RORC RPS3 RPS6KC1 RRAGB RYR2 SERPINI2 SLC1A1 SLC26A6 SLC5A6 SLC9A9 SOX4 SPAST SRGAP2 STX16 TCL1A TES TRAF4 TSSK6 TTC21B TTYH3 VCP WNT3A ZBTB43
Column: 12864_2024_10508_MOESM4_ESM.xlsx-Sheet1-Unnamed_325

Genes (72): AFG2A CHD8 CPA2 CPZ CYP26A1 DCLK1 DDR2 DDX42 DDX55 DHX37 DNAH3 DNAH5 DYRK3 EEF2KMT EGFR EIF3F EPHA2 EPHA7 ERCC6 F11R FAM20C FUNDC2 GSC GUCA1A IRF1 KCNJ10 KCNQ4 KLF2 KLF7 LRRFIP1 LYL1 MALSU1 MESP2 MXI1 MYF5 MYH9 NEK11 NPAS2 NR1H2 NR4A3 NRP1 PHOX2A PIK3CD POP4 PTGIS RGS11 RPE65 RPS6KA3 RPS6KL1 RRAGA RRAGD RYR3 SAMTOR SH2D3A SLC1A2 SLC26A7 SLC5A7 SLC61A1 SLC9B2 SNW1 SP1 SRM TANK TCL1B TET1 TRPS1 TTC5 ULK3 UNC80 VPS4B ZBTB49 ZNF451
Column: 12864_2024_10508_MOESM4_ESM.xlsx-Sheet1-Unnamed_326

Genes (73): AFG2B BMX CHTF18 CPA4 CRACR2A CYP2R1 CYRIB DCLK2 DDX1 DDX43 DDX56 DHX40 DNAH5 DNAH6 DYRK4 EGFR EHD1 EIF3H EPHA3 EPO ERCC6L FADD GAS6 GSC2 HTR2B IRF2 KCNJ13 KCNS1 KLF3 KLF8 LYL1 MAFA MAP1S MGA MIP MYB MYC MYL4 MYOD1 NEK2 NPAS4 NR1H4 NR5A1 NRP2 PIK3CG PITX3 POP7 PTGR1 RGS14 RPS6KC1 RPTOR RRAGB RRAS2 RYK S100A11 SH2D3C SLC1A3 SLC26A8 SLC5A8 SLC9C1 SP1 SREBF1 SSBP1 TASP1 TET2 TEX14 TRPV4 UBTF VDAC3 VWA8 WNK1 ZBTB7A ZNF653
Column: 12864_2024_10508_MOESM4_ESM.xlsx-Sheet1-Unnamed_327

Genes (71): BPNT1 CNOT7 CPA6 CRB1 DAPK1 DCLK3 DDX10 DDX47 DHX58 DNAH6 DNAH7 EEF2 EHD3 EIF2AK1 ENDOU EPHA4 EPS8L1 ERCC6L2 GGA2 GSX1 IRF4 KCNK17 KCNS2 KLF4 LBX2 LCK MAFA MAFB MAP3K13 MITF MMGT1 MYBBP1A MYCN MYL9 MYOG NEK3 NR1D1 NR1I2 NR5A2 NT5C2 PIK3R4 PLSCR1 PP2D1 PTGR2 RGS16 RIGI RRAGD RS1 RUVBL1 RYR2 S100A2 SACK1B SBK1 SH3BP5 SIRAL2 SLC1A4 SLC26A9 SLC5A9 SNAP25 SPG7 ST6GAL1 STAT6 STRN TET3 TFRC TIMP2 U2AF1 UPF1 WRN ZACN ZBTB8A
Column: 12864_2024_10508_MOESM4_ESM.xlsx-Sheet1-Unnamed_328

Genes (71): ABCB8 BPTF CPB1 CRB2 CYP27B1 DAPK2 DDC DDX11 DDX49 DDX59 DHX8 DNAH7 DNAH9 EEFSEC EHD4 EIF2AK2 EP300 EPHA5 EPS8L2 FANCM GSX2 IRF5 ITPR3 KCNK4 KLF5 LEF1 LLGL1 LRRC8E MAFB MAFF MARCKS MIXL1 MPC1L MYBL1 MYF5 MYLIP MYT1L NEK5 NR1D2 NR2C1 NR6A1 NTRK1 PIKFYVE PPA2 PTGS1 RGS18 RRAS2 RTN4R S100A3 SACK1C SAR1A SASH1 SCYL2 SIN3A SLC1A6 SLC28A1 SLC6A1 SOX4 SPO11 STARD3NL TAF10 TCIRG1 TFAP4 THAP1 TINAG TIRAP TSLIG3B URI1 USP47 WRNIP1 ZFPM2
Column: 12864_2024_10508_MOESM4_ESM.xlsx-Sheet1-Unnamed_329

Genes (69): ABCB10 ANO9 BRAF CPB2 CRBN DAPK3 DCP2 DDR2 DDX18 DDX50 DDX6 DHX9 DNAH9 DNAJA1 EFL1 EHHADH EIF2AK3 EPB42 EPHA6 ERBB3 FAP FARS2 GTF2B IRF6 JCHAIN KCNK7 KLF6 LHX1 MAFF MAFK MB21D2 MCOLN1 MKX MPC2 MYBL2 MYH9 MYLK2 NACC1 NEK6 NR1H2 NR2C2 NRF1 NTRK2 PIM2 PPEF1 PTGS2 RUBCN RUVBL1 S100A7 SACK1D SBF1 SCN5A SCYL3 SLC1A7 SLC28A2 SLC30A1 SLC6A11 SP1 SRCAP STAT1 TAF12 TFDP1 THRA TINAGL1 TJP2 TMC1 USP51 UVRAG ZNF366
Column: 12864_2024_10508_MOESM4_ESM.xlsx-Sheet1-Unnamed_330

Genes (73): ABCB6 AQP3 BRAP CPD CREBBP DARS2 DDX1 DDX17 DDX20 DDX52 DDX60 DICER1 DNAJA1 DNAJA2 EFTUD2 EIF2AK1 EIF2AK4 EPHA1 EPHA7 ERBB4 FARSB FAS GTF2E2 IFNE IRF7 KCNN1 KLF7 KRIT1 LHX2 LRP6 LTC4S MAFK MCM8 MECOM MLX MRS2 MYC MYO10 MYOD1 NANOG NEK7 NOX5 NR1H4 NR2E3 NRIP1 NTRK3 PIM3 PPEF2 PXDN RUBCNL S100Z SACK1F SAR1A SGK1 SGO1 SGSM3 SLC22A1 SLC28A3 SLC6A12 SLIT2 SMARCA2 SREBF1 STAT3 SUB1 TBX2 THAP11 THRB TLL1 TMC2 TNIP1 UXT VAPB ZNF516
Column: 12864_2024_10508_MOESM4_ESM.xlsx-Sheet1-Unnamed_331

Genes (71): AGAP2 ASIC3 BRCA1 CPE CRELD2 DBH DDX10 DDX21 DDX23 DDX53 DECR1 DIRAS2 DNAJA2 DNAJA3 EGFR EIF2AK2 EIF2B3 EPHA2 EPHB1 EREG FANCI FATE1 FER GTF2F1 IFNG IRF8 KCNQ4 KLF8 LHX4 LRRCC1 MAP2K1 MDM2 MECOM MED12 MLXIP MYCN MYO16 MYOG NALCN NEK8 NEUROD1 NR2C1 NR2F2 NSD1 NUAK1 ORAI1 PIP4K2A PPM1A PYCR3 RUFY4 SCGN SGK2 SH2B2 SH3BP5L SLC22A2 SLC2A13 SLC6A13 SLPI SMARCA4 STAT5B STAT6 TBX6 TCIRG1 TIMP1 TLL2 TMCO1 TNNI3 VAX1 VCP ZBTB17 ZNF618
Column: 12864_2024_10508_MOESM4_ESM.xlsx-Sheet1-Unnamed_332

Genes (72): ARF1 BAX BRD1 CPM CRNN DBI DDX11 DDX24 DDX27 DDX54 DGKA DIRAS3 DNAJA3 DNAJC27 EHD1 EIF2AK3 ELOVL2 EPHA3 EPHB2 ERFE FANCL FBLN1 FES GTF2F2 IRF9 KCNS1 KMT2A LHX5 LRRK2 MAP1LC3A MAP3K12 MED12 MEF2A MEGF10 MLXIPL MYF5 MYO19 MYOM1 NDUFA10 NEK9 NEUROD2 NR2C2 NR3C1 NUAK2 OLIG1 P2RX2 PIP4K2B PPM1B PYROXD1 RXRA SCIN SH2B3 SIK1 SLC22A3 SLC30A1 SLC6A15 SLC9D1 SMAD6 SMARCA2 SMARCA5 SMCR8 STC2 TCP1 TEAD3 TFAP4 TLL1 TMEM59 TOM1L1 VAX2 VIM ZBTB7B ZNF644
Column: 12864_2024_10508_MOESM4_ESM.xlsx-Sheet1-Unnamed_333

Genes (71): ARF4 BEST2 BRSK2 CDC50B CPN1 CRTAC1 DBT DDX18 DDX25 DDX28 DDX55 DGKB DMC1 DNAJC27 DNM1 EHD3 EIF2AK4 ELOVL3 EPHA4 EPHB3 ETAA1 FAP FBLN5 FGFR1 GTF2IRD1 IRX1 KCNS2 KMT2B LHX6 LTF MEF2A MEF2B MFGE8 MNX1 MTCP1 MYO1A MYOD1 MYOM3 NDUFS1 NELL1 NEUROG1 NISCH NR2E3 NR3C2 NYAP1 OLIG2 PIP4K2C PKD1L2 PPM1H PYROXD2 SAP30L SCUBE1 SHC3 SIK3 SLC22A4 SLC30A2 SLC6A2 SMAD7 SMARCA4 SMC1A STK10 SYDE2 TFDP1 TLL2 TMEM165 TMPRSS13 TOM1L2 VRK2 WBP2 ZNF143 ZNHIT6
Column: 12864_2024_10508_MOESM4_ESM.xlsx-Sheet1-Unnamed_334

Genes (72): ACTN4 ARHGAP35 BSN CACNA1G CPO CRYAB DCAKD DDX20 DDX31 DDX39A DDX56 DGKD DNA2 DNM1 DNM1L EHD4 EIF2B2 ELOVL4 EPHA5 EPHB4 EVI5 FAS FBN1 FGFR2 GTF3A IRX2 LBX2 LETM1 LHX9 LXN MEF2B MEF2C MICAL3 MSC MYO1B MYOG NAA60 NDUFS4 NEUROG2 NIM1K NKX3-1 NOXO1 NR3C1 NR4A2 OBSCN OLIG3 PIP5K1A PPM1J PSTPIP2 QDPR SBF2 SELENON SIK1 SLC22A5 SLC30A3 SLC6A20 SLK SMARCA5 SMC1B SNCA STK26 TBC1D10A THAP11 TMEM163 TMEM175 TMF1 TMPRSS15 TOMM20 TOP2A WASF2 WDHD1 ZNF175
Column: 12864_2024_10508_MOESM4_ESM.xlsx-Sheet1-Unnamed_335

Genes (73): AKAP8 ARL10 BTAF1 CACNB3 CPS1 CRYZ DCLK1 DDX21 DDX3X DDX4 DGKE DNAH10 DNM1L DNM3 EIF2AK1 EIF4A2 ELOVL5 EPHA6 EPHB6 FAM20A FATE1 FBP1 FGFR3 GTF3C1 IGF1 IRX3 LEF1 LIN28B MALT1 MCOLN1 MEF2C MEF2D MISP MSGN1 MYO1C NACC1 NAGA NDUFS7 NFATC2 NLK NOXO1 NR4A2 NR4A3 ONECUT1 PACSIN1 PACSIN2 PIP5K1B PPM1L QSOX1 RASA3 RIGI SCAP SELL SIKE1 SLC23A1 SLC30A4 SLC6A3 SMC1A SMC2 SMG1 SOS2 STK4 TBC1D10B TMEM37 TMPRSS2 TNFAIP3 TOP2A TOP2B TWIST1 WBP1 WDR13 ZBTB17 ZNF197
Column: 12864_2024_10508_MOESM4_ESM.xlsx-Sheet1-Unnamed_336

Genes (74): ATAD1 ATF2 BTBD9 CACNG6 CPSF3 CSRP1 DCLK2 DDX24 DDX42 DDX46 DDX59 DGKG DNAH11 DNM3 DPH6 EIF2AK2 EIF4A3 ELOVL6 EPHA7 ERBB2 FAM47E FBXL2 FBXO28 FGFR4 GTF3C5 IGF1R IGF2 IRX4 LHX1 LMX1A MAP2K2 MEF2D MEIS1 MLH1 MSX1 MYO1D NANOG NCOA1 NDUFS8 NFATC3 NME1 NR4A3 NR5A1 ONECUT2 ORAI1 PAK2 PASK PCOLCE PIP5K1C PPME1 RDH10 SCARB1 SCN1B SELP SIRT1 SLC23A2 SLC30A5 SLC6A4 SMC1B SMC3 SNRK SOST STOM TBC1D21 TMEM38A TMPRSS3 TNKS TOP2B TP73 USF1 WDR82 WNT1 ZBTB7B ZNF300
Column: 12864_2024_10508_MOESM4_ESM.xlsx-Sheet1-Unnamed_337

Genes (72): ATP13A2 BBS2 BTK CHRNA2 CPXM2 CSRP2 DCLK3 DDX25 DDX43 DDX51 DDX6 DGKH DNAH12 DPH6 DSTYK EIF2AK3 EIF4G1 ELP3 EPHB1 ERBB3 FARP1 FBXO4 FBXO5 FICD H1-8 IGF2 IGFBP3 IRX5 LHX2 LMX1B MAP2K6 MEIS1 MEIS2 MLKL MSX2 MYO1E NCOA2 NFATC4 NIPA1 NME2 NR5A1 NR5A2 ONECUT3 PAK3 PCTP PIP5KL1 PKD1L2 PPP1CC PPP4R3B RDH11 SCARB2 SGCA SIT1 SLC17A3 SLC24A1 SLC30A7 SLC6A5 SMC2 SMC5 SPEG TARS2 TBCD TMEM38B TMPRSS4 TOP3A TOR1B TPCN2 USF2 WNT3 YAP1 ZNF143 ZNF319
Column: 12864_2024_10508_MOESM4_ESM.xlsx-Sheet1-Unnamed_338

Genes (71): ATP1A3 BCL10 BUB1 CHRNA3 CPZ CSRP3 DCTPP1 DDX31 DDX47 DESI1 DFFB DGKI DNAH17 DSTYK DYNC1LI1 EIF2AK4 ENPP1 EP300 EPHB2 ERBB4 FASLG FBXW7 FIGN IGSF1 IL10 IRX6 LHX4 MACROH2A1 MAP3K13 MEIS2 MEN1 MLLT10 MTF1 MYO1G NCOA3 NEUROD1 NFE2 NIPAL1 NME4 NR5A2 NR6A1 OTX1 PAK4 PHF12 PKDCC PPP2CA PRKRA RASA3 RDH12 SCP2D1 SHH SKAP1 SLC24A2 SLC30A8 SLC4A11 SLC6A6 SMC3 SMCHD1 SPATA13 SRC TBC1D22A TMEM63A TMPRSS5 TOR2A TPR TRAF1 WNT5A YWHAH YY1 ZNF175 ZNF691
Column: 12864_2024_10508_MOESM4_ESM.xlsx-Sheet1-Unnamed_339

Genes (73): ATP2A2 BRD8 BUB1B CHRNB2 CRACR2A CUBN DDC DDX3X DDX49 DESI2 DGKK DHX16 DNAH3 DUS2 DYNC1LI2 EIF2B2 ENTPD1 EPB42 EPHB3 ERCC3 FBLN1 FCRL6 FECH FIGNL1 HAND2 IGSF11 IL12B ISL1 LHX5 LRP6 MAP3K14 MEN1 MEOX1 MMP13 MXD1 MYO1H NDP NEUROD2 NFE2L1 NIPAL2 NME6 NR6A1 NSD1 OTX2 PAK5 PKMYT1 PLA2G2E PPP2CB PSME4 RDH14 SCN1B SDCBP SLC12A2 SLC24A3 SLC25A12 SLC31A1 SLC6A8 SMC5 SPAST SPINK1 SRPK2 TCF3 TMC6 TMEM63B TMPRSS6 TPRKB TRAF4 TRAP1 WT1 ZBTB17 ZC3H12A ZNF197 ZNF76
Column: 12864_2024_10508_MOESM4_ESM.xlsx-Sheet1-Unnamed_340

Genes (73): AFG2A BCS1L BRF2 CLCA1 CRB1 CUTC DDR2 DDX42 DDX50 DGKZ DHH DHX29 DNAH5 DYNC1LI1 DYNC2H1 EIF4A2 ENTPD7 EPHA1 EPHB4 ERCC6 FBXO5 FER FGFR1 FLT1 HDAC1 IHH IL15 ISL2 LHX6 LRRC38 MAPK8 MEOX1 MESP1 MRC2 MXD4 MYO3B NECTIN1 NEUROG1 NFE2L2 NIPAL3 NME7 NRF1 NSMCE2 OVOL2 PAK6 PKN2 PLA2G2F POPDC1 PPP2R5A RANBP1 RDH5 SDCBP2 SLC10A6 SLC12A4 SLC24A4 SLC25A13 SLC31A2 SLC8A1 SMCHD1 SPINK2 STK10 TDG TMEM63C TMPRSS7 TRADD TRAF5 TRPM4 TTF2 XPA ZEB1 ZNF300 ZNF653 ZNF786
Column: 12864_2024_10508_MOESM4_ESM.xlsx-Sheet1-Unnamed_341

Genes (70): AFG2B BMS1 BRMS1 CLCA2 CRB2 CXXC1 DDX1 DDX43 DDX52 DGUOK DHODH DHX34 DNAH6 DYNC1LI2 DYRK1A EIF4A3 EP400 EPHA2 EPHB6 ERCC6L FBXO8 FERMT2 FGFR1OP2 FLT3 HDAC2 IKBKB IL16 JAZF1 LHX9 LRRC3C MAT2B MESP1 MESP2 MRPS27 MXI1 MYO5A NECTIN3 NEUROG2 NFE2L3 NIPAL4 NME9 NRIP1 NUDT16 PAN3 PAX1 PKN3 PLCD1 PPP2R5D RASA3 RDH8 SELP SLC12A6 SLC13A5 SLC24A5 SLC25A23 SLC32A1 SLC8A2 SPAST SPINK5 STK11 TENM1 TMPRSS9 TPCN1 TRAF4 TRHDE UBA1 VDAC1 YWHAB ZNF276 ZNF319
Column: 12864_2024_10508_MOESM4_ESM.xlsx-Sheet1-Unnamed_342

Genes (69): AFG2A C1GALT1 CALR CARNS1 CLCC1 CRBN CXXC4 DDX10 DDX47 DDX53 DHX15 DHX38 DNAH7 DYNC2H1 DYRK1B EIF4G1 EPHA1 EPHA3 EPM2A ERCC6L2 FBXW7 FGD1 FGFR2 FLT4 HDAC3 IKBKG IL17A JDP2 LIN28B LRRC8A MBIP MESP2 MGA MRRF MYB MYO5B NEUROD1 NFATC2 NFIA NMNAT1 NMUR2 NSD1 NUDT7 PANK1 PAX2 PLEKHA3 PLK2 PPP3CA RETSAT RGS11 SERPINA5 SLC12A7 SLC25A12 SLC25A24 SLC33A1 SLC34A1 SLC8A3 SPG7 SPINT1 STK17A TENM2 TNFAIP3 TPCN2 TRAP1 TRIM11 UBA2 YWHAQ ZNF445 ZNF691
Column: 12864_2024_10508_MOESM4_ESM.xlsx-Sheet1-Unnamed_343

Genes (69): AFG2B C2CD5 CCNT1 CCT3 CLIC1 CREBBP CXXC5 DDX11 DDX49 DDX54 DHX35 DHX57 DNAH9 DYRK1A DYRK2 EIF5B EPHA2 EPHA4 ERAP1 FANCM FETUB FGFR3 FHIT FPGS HDAC4 IL10 IL17B JMJD1C LMX1A LRRC8B MCF2 MGA MITF MS4A2 MYBL1 MYO5C NEUROD2 NFATC3 NFIB NMNAT2 NUDT8 OLIG1 ORAI2 PANK3 PAX3 PLK3 PPP3CB PXK RGS14 RIOX1 SERPINA6 SLC25A13 SLC25A25 SLC34A2 SLC38A3 SLC8B1 SMAD1 SPINT2 SRCAP STK17B TENM4 TPP2 TRIB1 TRIM13 TRPA1 UBA6 YWHAZ ZNF609 ZNF76
Column: 12864_2024_10508_MOESM4_ESM.xlsx-Sheet1-Unnamed_344

Genes (68): ACTN4 CCNT2 CCT4 CNGA4 CRELD2 CYB561 DDX18 DDX50 DDX55 DHX36 DIS3 DNAJA1 DYRK1B DYRK3 ENPP1 EPHA3 EPHA5 ERAP2 FARS2 FGD1 FHIT FLT4 FRK HDAC5 IL12B IL17D JMY LMX1B LRRC8C MCF2L2 MITF MIXL1 MSH2 MYBL2 MYO6 NEUROG1 NFATC4 NFIC NMNAT3 OGFOD1 OLIG2 ORAI3 PANK4 PAX4 PNCK PPP3CC RAB35 RGS16 RNLS SESTD1 SLC25A28 SLC36A1 SLC39A1 SLC9A1 SLIT1 SMAD3 SPG7 SPOCK1 SRP54 STK24 TERF1 TRABD2B TRIB2 TRIM14 TRPC1 UBA7 ZBTB21 ZNF786
Column: 12864_2024_10508_MOESM4_ESM.xlsx-Sheet1-Unnamed_345

Genes (68): AJUBA CA10 CCT5 CHCHD2 CRNN CYB5A DDX20 DDX23 DDX52 DDX56 DHX37 DHX40 DNAJA2 DNASE1L1 DYRK2 DYRK4 ENTPD1 EPHA4 EPHA6 ERBB2 FARSB FGD2 FHOD1 FMNL1 FYN HDAC6 IL12RB1 IL18 JUN LRRC8D MCL1 MIXL1 MKX MSH6 MYC MYO7A NEUROG2 NFE2 NFIL3 NMRK2 OGFOD2 OLIG3 OSCP1 PAPSS1 PAX5 PPP3R1 PRKAA2 RAG2 RGS18 RPE65 SH3GL2 SLC25A4 SLC36A2 SLC39A13 SLC9A2 SLIT2 SNAI1 SPRED1 SRCAP STK26 TCP1 TERT TRHDE TRIM17 TRIM21 TRPC3 UPF1 ZFYVE9
Column: 12864_2024_10508_MOESM4_ESM.xlsx-Sheet1-Unnamed_346

Genes (69): APBB1 CA12 CCT7 CHD4 CRTAC1 CYBRD1 DDX21 DDX53 DHX40 DHX58 DNAJA3 DNASE2B DYRK3 ECI2 ENTPD7 EPHA5 EPHA7 ERBB3 FBP1 FGD3 FIBIN FMNL2 GABRA5 GAK HDGF IL13 IL19 JUP LRRFIP1 MAGT1 MGAT5 MKX MLX MSR1 MYCL MYO7B NFE2L1 NFIX NFS1 NOL9 OGFOD3 ONECUT1 OTOP1 PAPSS2 PAX6 PPP6C PRKACA RIGI RNF34 RRM1 SGSM3 SH3GL3 SLC25A5 SLC36A3 SLC39A2 SLC9A3 SLIT3 SOCS5 SPRY4 SRP54 STK3 TFAP2B TOR1B TRIM2 TRIM68 TRPC4 TYSND1 VCP ZMYND8
Column: 12864_2024_10508_MOESM4_ESM.xlsx-Sheet1-Unnamed_347

Genes (69): APEX1 CA14 CHD4 CNOT7 CRYAB CYGB DDX24 DDX54 DDX59 DHX58 DHX8 DNAJC27 DQX1 DYRK4 EEF2 EP400 EPHA6 EPHB1 ERBB4 FER FGD5 FICD FMNL3 GALK1 GJA1 HDGFL1 IL13RA1 IL1A KAT2A LYL1 MCOLN2 MGST2 MLX MLXIP MTA3 MYCN MYO9A NFE2L2 NFKB1 NFYB NPR1 ONECUT2 OTOP2 OTUD7A PBK PBX3 PPT1 PRKACB RRM2 SH3GLB1 SH3YL1 SLC26A1 SLC37A1 SLC39A4 SLC9A4 SMCR8 SMOC1 SOX9 STK31 STX7 TCP1 TFRC TOR2A TRIM21 TRIML1 TRPC5 UCHL1 VPS4B ZNF521
Column: 12864_2024_10508_MOESM4_ESM.xlsx-Sheet1-Unnamed_348

Genes (68): ATF2 CA3 CHD8 CREB3 CRYZ CYLD DDX25 DDX55 DDX6 DHX8 DHX9 DNM1 DSCC1 ECI2 EEFSEC EPHA1 EPHA7 EPHB2 ERMP1 FES FGD6 FKBP6 FN1 GART GJA9 HDX IL15 IL20 KAT2B MAF MCOLN3 MLST8 MLXIP MLXIPL MTIF3 MYF5 MYO9B NFE2L3 NFKB2 NHLH1 NPR2 ONECUT3 OTOP3 P3H1 PBX4 PCK1 PPTC7 PRKAG1 RRM2B SH3PXD2A SLC37A2 SLC39A5 SLC9A6 SMOC2 SNX3 SPDYA STK32A STX8 SYDE2 TGFB2 TOR1B TPPP TRIM23 TRIML2 TRPC6 UCHL3 VWA8 ZNF592
Column: 12864_2024_10508_MOESM4_ESM.xlsx-Sheet1-Unnamed_349

Genes (69): BRD2 CA4 CHTF18 CRTC2 CSRP1 CYP11A1 DDX31 DDX56 DDX60 DHX9 DICER1 DNM1L DUS1L EEF2 EFL1 EPHA2 EPHB1 EPHB3 ERO1A FGF1 FGFR1 FKBP8 FNBP1L GCK GJB4 HELT IL16 IL22 KAT5 MAFA MCU MLXIPL MNAT1 MSC MTM1 MYOC MYOD1 NFIA NFX1 NHLH2 NRK OTX1 P2RX1 P3H2 PDGFRA PDX1 PRDX6 PRKAG3 RSAD1 SH3PXD2B SLC26A11 SLC37A4 SLC39A7 SLC9A7 SNCA SNX6 SPDYC STK32B STYX TBC1D10A THAP1 TOR2A TRAP1 TRIM24 TRIP4 TRPC7 UCHL5 WRN ZXDC
Column: 12864_2024_10508_MOESM4_ESM.xlsx-Sheet1-Unnamed_350

Genes (69): AFAP1L1 CA5A CALCOCO1 CSRP2 CYP1A1 DCAF1 DDX3X DEFB136 DHX29 DICER1 DIRAS2 DNM3 DUS3L EEFSEC EFTUD2 EPHA3 EPHB2 EPHB4 ERP44 FGF12 FGFR2 FLNB FNIP1 GJC1 GK HES1 IL17A IL24 KAT6B MAFB MCUB MOB1A MSC MSGN1 MTOR MYOG MYOM1 NFIB NFXL1 NOG NRP1 OTX2 P2RX3 P4HA1 PDGFRB PER1 PRKCA PSPH RIGI RSBN1 SIDT1 SLC26A3 SLC38A2 SLC39A9 SLC9A9 SNCB SPNS1 SPTBN4 STK32C TAF3 TBC1D10B TKT TPPP TRIM23 TRIM29 TRPM1 TRPV4 UFSP2 WRNIP1
Column: 12864_2024_10508_MOESM4_ESM.xlsx-Sheet1-Unnamed_351

Genes (68): AKAP5 CA5B CBX2 CSRP3 CYP24A1 DDRGK1 DDX42 DDX59 DGKA DHX34 DIRAS2 DIRAS3 DPH6 EARS2 EFL1 EGFR EPHA4 EPHB3 EPHB6 ESCO1 FGF13 FGFR3 FLT4 FOXM1 GJC2 GLUD1 HES5 IL17B IL25 KAT8 MAFF MFSD1 MOB3C MSGN1 MSX1 MUSK MYOM2 MYRFL NFIC NFYB NOLC1 NRP2 OVOL2 P2RX4 P4HA2 PDIK1L PGR PRKCB PTEN RSBN1L SLC26A4 SLC38A4 SLC4A11 SLC9B2 SNAP91 SNTN SPRED1 STK33 SYT5 TBC1D21 TCF23 TMEM192 TRAP1 TRIM33 TRPM2 TUBA4A UNC5CL XRCC2
Column: 12864_2024_10508_MOESM4_ESM.xlsx-Sheet1-Unnamed_352

Genes (69): ARF1 CA6 CBX4 CUBN CYP26A1 DDX43 DDX6 DGKB DGKQ DIRAS1 DIRAS3 DIS3L DPYD EFTUD2 EHD1 EMG1 EPHA5 EPHB4 EPM2A ESPL1 FGF14 FGFR4 FMR1 FOXO1 GLUL GRIK5 HES6 IL17D IL26 KCNIP3 MAFK MSX1 MSX2 MTMR12 MYC MYOZ1 MYT1L NFIL3 NHLH1 NOS2 NT5C2 P2RX5 P4HA3 PAX1 PDK2 PHOX2B PRKCD PTER RTN4IP1 SLC26A5 SLC38A5 SLC4A9 SLC71A1 SLC9C1 SNCA SPARCL1 SPRED2 STK35 TBCD TECPR1 TESC TMEM266 TRIM23 TRIM36 TRPM6 TUBB1 UNC5C USP10 XRCC6
Column: 12864_2024_10508_MOESM4_ESM.xlsx-Sheet1-Unnamed_353

Genes (69): ATF2 CA7 CBX8 CUTC CYP27A1 DDX47 DDX60 DGKD DIS3L2 DLD DLL1 DNM2 DSTYK EGFR EHD3 ENDOG EPHA6 EPHB6 ERBB2 EYA1 FGF16 FICD FN1 FOXO3 GMPS GRIN2C HESX1 IL18 IL33 KCTD1 MAX MSX2 MTF1 MTMR9 MYH1 MYOZ3 NACC1 NFIX NHLH2 NPAS2 NTRK1 P2RX6 PAH PAX2 PDK3 PITX1 PRKCE PTP4A1 SARDH SLC26A6 SLC39A10 SLC5A1 SLC71A2 SNAP25 SNF8 SPATA21 SPRY2 STK36 TFPI TGFB1 TICAM2 TNNC1 TRIM37 TRPM2 TRPM7 UPF1 USP11 USP37 YTHDC2
Column: 12864_2024_10508_MOESM4_ESM.xlsx-Sheet1-Unnamed_354

Genes (68): BAX CA8 CCNT2 CXXC1 DDX49 DECR1 DGKE DMC1 DNA2 DR1 DRG1 DUS2 EHD1 EHD4 EPHA7 ERBB2 ERBB3 ERCC1 EYA2 FGF18 FIGN FNBP1 FOXO4 GPHN GRIN3B HEY1 IL19 IL34 KDM1A MCM10 MFSD2A MTF1 MTF2 MYCBP2 MYH11 MYPN NANOG NFKB1 NKX1-2 NPAS3 NTRK2 P2RX7 PAM PAX3 PDK4 PITX2 PRKCH PTP4A2 SC5D SLC26A7 SLC39A11 SLC5A4 SNX1 SPOCK1 SQSTM1 STK39 TCIRG1 THG1L TOP2A TPP1 TPX2 TRIM4 TRPM8 TUBB1 USP12 UTRN VCP ZGRF1
Column: 12864_2024_10508_MOESM4_ESM.xlsx-Sheet1-Unnamed_355

Genes (68): BCL10 CA9 CEP20 CHD4 CXXC4 DDX50 DGKA DGKG DNA2 DNAH14 DYNC1LI1 E2F1 EEF1A1 EHD3 EIF2AK1 EPHB1 ERBB3 ERBB4 ERCC2 EYA3 FGF19 FIGNL1 FOXP3 GRK2 HEY2 IL1A IL4 ITPR3 KDM2A MCM2 MFSD2B MTF2 MTOR MYH14 MYO9A MYRIP NEUROD1 NFKB2 NKX2-2 NPAS4 NTRK3 PANX1 PAPPA2 PAX4 PDPK1 PKNOX1 PRKCI PTPA SCCPDH SLC26A8 SLC39A12 SLC6A9 SNX10 SPOCK2 SRCIN1 STK4 TIAM1 TMC1 TOX3 TRIM41 TRPV1 TULP1 UPF1 USP13 VPS4B VRK1 WNK1 ZRANB3
Column: 12864_2024_10508_MOESM4_ESM.xlsx-Sheet1-Unnamed_356

Genes (66): ABCB10 BCL2L1 CABP2 CHD8 CXXC5 DDX52 DGKB DGKH DNAH10 DNAH6 DYNC1LI2 EGR2 EHD4 EIF2AK2 ENTPD4 EPHB2 ERBB4 ERN2 ESCO1 EYA4 FGF20 FLT1 FOS FRMD5 GRK3 HEYL IL1R1 IL6 KCNIP2 KDM3A MECOM MTOR MXD1 MYH15 MYO9B NAV3 NEUROD2 NFX1 NKX2-3 NPM1 NUAK1 PANX3 PARK7 PAX5 PDXK PKNOX2 PRKCQ PTPDC1 SCD SLC26A9 SLC39A14 SLC61A1 SLC9A5 SNX11 SPOCK3 STAP1 STK40 TIAM2 TMC2 TPCN1 TRIM42 TRPV2 USP14 VCP VRK2 VWA8
Column: 12864_2024_10508_MOESM4_ESM.xlsx-Sheet1-Unnamed_357

Genes (67): ABCB6 CABP4 CALCOCO1 CYB561 CYP2R1 DDX53 DGKD DGKI DNAH11 DNAJC27 DYNC2H1 EGR2 EHMT2 EIF2AK1 EIF2AK3 EPHB3 ERCC3 ETNK2 EXO5 EZH1 FGF23 FLT3 FOXO4 FURIN GNA11 GRK4 HHEX IL20 IL7 KCNJ10 KDM3B MED12 MIP MXD1 MXD4 MYH2 MYOZ1 NCALD NEUROG1 NFXL1 NKX2-4 NPR3 NUAK2 PARP1 PAX6 PEAK1 PEX5L PLAG1 PRKCZ PTPMT1 SCD5 SLC28A1 SLC39A6 SLC9A8 SNX12 SPTAN1 STAT3 STKLD1 TIMP1 TMCO1 TPD52 TRIM44 TRPV3 USP16 VPS4B WDR45 WRN
Column: 12864_2024_10508_MOESM4_ESM.xlsx-Sheet1-Unnamed_358

Genes (66): ABCB8 CABS1 CAPG CYB5A CYP39A1 DDX54 DGKE DGKK DNAH12 DNAJC6 DYRK1A EHMT2 EIF2AK2 EIF2AK4 ELOB EPHB4 ERCC6 ETNPPL EZH2 FARSA FGF3 FLT4 FOXP1 FXYD3 GNAT2 GRK5 HIC2 IL22 IL9 KCNJ13 KDM5B MEF2A MMGT1 MXD4 MXI1 MYH7 NCAPG2 NDE1 NEUROG2 NFYB NKX2-5 NQO2 NUDT5 PBX3 PCK1 PFKFB1 PIEZO1 POU2F1 PRKD1 PTPN1 SDHA SLC28A2 SLC39A8 SLC9D1 SNX13 SRI STRADA TIMP2 TPD52L1 TRIM45 TRPM4 TRPV4 USP19 VWA8 WRNIP1 XIAP
Column: 12864_2024_10508_MOESM4_ESM.xlsx-Sheet1-Unnamed_359

Genes (65): ABCB10 ABCC10 CABYR CARD14 CYBRD1 DDX55 DGKG DGKZ DNAH17 DNASE1 DYRK1B EIF2AK3 EIF2B2 ELK4 EPHB6 ERCC1 ERCC6L EXT1 F10 FBL FGF4 FOXP2 FPGS FYN GNAZ GSK3B HIF1A IL24 INCENP KCNK17 KDM7A MEF2B MPC1L MXI1 MYB MYH9 NCF1 NDEL1 NFATC1 NHLH1 NKX2-6 NR0B1 NYAP1 PBX4 PCK2 PFKFB2 PIEZO2 POU2F3 PRKDC PTPN11 SDHB SLC28A3 SLC40A1 SNX14 STAB2 STRADB STRIP1 TMBIM6 TMEM165 TPPP TRIM47 TSPOAP1 USP2 WRN YWHAZ
Column: 12864_2024_10508_MOESM4_ESM.xlsx-Sheet1-Unnamed_360

Genes (66): ABCB6 ABCC3 CACHD1 CASP9 CYGB DDX56 DGKH DGUOK DNAH3 DNASE1L3 DYRK2 EIF2AK4 EIF4A2 ENY2 ERAL1 ERCC6L2 EXT2 F13A1 FBL FDXACB1 FGF6 FOXP3 FRK FZD6 GPN3 GSS HIPK1 IL25 INHBA KCNK4 KLF10 LRRFIP1 MEF2C MPC2 MYB MYBBP1A MYL4 NCF2 NDRG1 NFATC2 NHLH2 NKX2-8 NR0B2 OAS1 PDE2A PDX1 PFKFB3 PKD1 POU3F1 PRKG1 PTPN13 SDR16C5 SLC29A4 SLC41A1 SNX15 STIM1 STYK1 SUFU TMEM175 TNFAIP8 TPR TRIM54 TUSC3 USP20 WRNIP1 ZC3HC1
Column: 12864_2024_10508_MOESM4_ESM.xlsx-Sheet1-Unnamed_361

Genes (66): ABCB10 ACSBG1 AGAP2 CACNA1C CBLC CYLD DGKI DHX15 DNAH5 DNM1 DYRK3 EIF2B2 EIF4A3 ERBB2 ERCC1 EXTL1 F2 FANCM FEN1 FGF7 FLNA FSD1 FYN GAB2 GTF2F2 GTPBP2 HIPK2 IL26 INHBB KCNK7 KLF11 LSM14A MEF2D MRS2 MYBBP1A MYBL1 MYO10 NCF4 NEB NFATC3 NKRF NKX3-2 NR2C1 OAS2 PDXK PER1 PFKFB4 PKD2 POU3F2 PRKG2 PTPN14 RIGI SDR42E1 SLC2A13 SLC41A2 SNX16 SULF1 SV2A SYK TMEM37 TNFSF14 TPST1 TRIM55 USP24 ZDHHC13 ZFYVE26
Column: 12864_2024_10508_MOESM4_ESM.xlsx-Sheet1-Unnamed_362

Genes (67): ABCB6 ACSM3 ARF1 CACNA1D CCDC88A CYP11A1 CYP4V2 DDX59 DGKK DHX35 DNAH6 DNM1L DYRK4 EIF4A2 EIF4G1 ERBB3 EXTL2 F3 FARS2 FEZF2 FGF8 FUS G3BP1 GABARAPL1 GAK GATA1 GTPBP3 GUCY2C HIPK3 IL33 INSL6 KCNN1 KLF12 LYL1 MEIS1 MTTP MYBL1 MYBL2 MYO16 NCKAP1L NEBL NFATC4 NKX1-2 NKX6-1 NR2F2 OASL PDZRN3 PFKL PGR PKD2L1 POU3F4 PRKX PTPN18 SDR42E2 SLC30A1 SLC41A3 SNX17 SULF2 SYK TAF1 TMEM38A TNNI3 TRIM21 TRIM56 USP25 ZDHHC17 ZPR1
Column: 12864_2024_10508_MOESM4_ESM.xlsx-Sheet1-Unnamed_363

Genes (67): ABCB8 ADCY6 AGAP2 ARF4 ATAD1 CACNA1E CCNA2 CYP1A1 CYP7A1 DDX6 DGKZ DHX36 DNAH7 DNM3 ECI2 EIF4A3 EIF5B ERBB4 EXTL3 F7 FARSB FKBP1B FOXA1 FXR1 GABARAPL2 GALK1 GATC GTF2A1 GUCY2D HIVEP1 HRAS IL34 IQGAP1 KCNQ4 KLF13 MAF MEIS2 MYBL2 MYC MYO19 NALCN NCS1 NEDD1 NFE2 NKX2-2 NKX6-3 NR4A2 OBSCN PEG10 PFKM PHOX2B PKD2L2 POU4F1 PRP4K PTPN20 SDR9C7 SLC30A10 SLC45A1 SNX18 SUSD1 SYN1 TAOK1 TMEM38B TRIB1 TRIM37 TRIM58 USP26
Column: 12864_2024_10508_MOESM4_ESM.xlsx-Sheet1-Unnamed_364

Genes (67): ANKRA2 ARF1 ARHGAP35 ASIC3 ATG7 CACNA1F CHAF1A CYP24A1 DAG1 DDX60 DGUOK DHX37 DNAH9 DNPEP EEF2 EIF4G1 ENPP1 ERCC3 EZH1 F9 FBP1 FLRT2 FOXC2 FYN GADD45A GART HACL1 HAND1 HIVEP2 HLTF HSP90AB1 IL4 IQGAP2 KCNS1 KLF14 MAFA MEN1 MYC MYCN MYO1A NDUFA10 NEIL2 NET1 NFE2L1 NKX2-3 NOBOX NR6A1 PACSIN2 PEPD PFKP PITX1 POU4F2 PPP3CC PSKH1 PTPN21 SELENBP1 SLC30A2 SLC45A2 SNX19 SVEP1 TAOK3 TAX1BP1 TMEM63A TRIM62 TRIM68 TRIO USP27X
Column: 12864_2024_10508_MOESM4_ESM.xlsx-Sheet1-Unnamed_365

Genes (67): AP2A1 ARF4 ARL10 ATP13A2 ATP1A3 CACNA1S CTR9 CYP26A1 DBF4 DECR1 DHX15 DHX40 DNAJA1 DOLPP1 EEFSEC EIF5B ENTPD1 ERCC6 EZH2 FAM20C FER FN1 GABRB3 GAPVD1 GATA1 GCK HCK HJURP HNF4A HSP90B1 IL6 IQSEC1 KCNS2 KLF15 LIG4 MAFB MEOX1 MYCN MYF5 MYO1B NDUFS1 NEK6 NF1 NFE2L2 NKX2-4 NPAS2 NRF1 PAK2 PGK1 PGLYRP2 PITX2 POU4F3 PRF1 PSTK PTPN22 SESN2 SLC30A3 SLC45A3 SNX2 SYT1 TBCK TCF3 TMEM63B TRIM63 TRIM8 TSC1 USP28
Column: 12864_2024_10508_MOESM4_ESM.xlsx-Sheet1-Unnamed_366

Genes (65): ARHGAP35 ATAD1 ATF2 ATP1A3 ATP2A2 CAD CYP27A1 DBF4B DFFB DGKA DHX35 DHX58 DNAJA2 DPEP1 DRC4 EFL1 ENPP1 ENTPD7 ERCC6L F13A1 FES FNIP1 GAD1 GK HELQ HLF HMGN4 HOXA7 HSPA6 IL6R IQSEC2 KLF2 LRRC8E MAFF MESP1 MYF5 MYO1C MYOD1 NDUFS4 NEXN NFE2L3 NGEF NKX2-5 NPAS3 NSMCE1 PAK3 PGK2 PGR PKNOX1 POU6F2 PSEN1 PTK2 PTPN23 SESN3 SLC30A4 SLC45A4 SNX20 SYT10 TCF7L2 TEC TMEM63C TRIM65 TRIML1 TSLIG3A USP3
Column: 12864_2024_10508_MOESM4_ESM.xlsx-Sheet1-Unnamed_367

Genes (66): ARL10 ATP13A2 ATP2A2 ATP6V0C BCL10 CALB1 DBH DGKB DHX36 DHX8 DNAJA3 DNM2 DPP10 EFTUD2 ENTPD1 EP400 ERCC6L2 FAM20B FGFR1 FNIP2 GADD45A GATA6 GLUD1 HFM1 HLX HNF4A HOXC13 IL7 IQSEC3 IRGC KLF3 LRRFIP1 MAFK MCOLN1 MESP2 MYO1D MYOD1 MYOG NDUFS7 NFIA NFKB1 NGF NKX2-6 NPAS4 NTRK1 PAK4 PGM2L1 PHC2 PKNOX2 PPARA PTK7 PTPN3 RALBP1 SLC30A5 SLC46A1 SNCA SNX21 SYT11 TCL1A TEK TPCN1 TRIM66 TRIML2 TSLIG3B UBE2O USP30
Column: 12864_2024_10508_MOESM4_ESM.xlsx-Sheet1-Unnamed_368

Genes (67): ATAD1 ATP1A3 ATP6V0C ATP6V0D1 BCL2L1 CALB2 DCHS2 DGKD DHX37 DHX9 DNAJC27 DPP4 DRD4 EGFR ENTPD7 EPHA1 FAM20C FANCL FANCM FGFR2 FRY GATA3 GBP1 GLUL HIPK1 HMBOX1 HOXC13 HSF1 IL9 ITGB6 KIF15 KLF4 LYL1 MAU2 MBLAC1 MGA MYO1E MYOG NACC1 NDUFS8 NFIB NIN NKX2-8 NOX5 NPM1 NR1D1 NUDT16 PAK5 PHC3 PHKG2 PLAG1 PPARD PTPN4 RASSF2 RBP4 SLC30A6 SLC4A1 SNX22 SOD1 SYT12 TCL1B TESK1 TPCN2 TRIM67 TRPC6 UBE2Z USP31
Column: 12864_2024_10508_MOESM4_ESM.xlsx-Sheet1-Unnamed_369

Genes (67): ATP13A2 ATP2A2 ATP6V0D1 ATP6V1E1 BRSK1 CALML4 DCLRE1A DGKE DHX40 DICER1 DNM1 DPP6 EHD1 EHMT2 EP400 EPHA2 FAP FARS2 FGFR3 FSHB GBP1 GCH1 GMPS HIPK2 HMCES HOXD13 ID3 INHBA ITSN1 KIF1A KLF5 MAEL MAX MEIOB MITF MYO1G NACC1 NANOG NFIC NIPA1 NKX3-2 NOD2 NPRL3 NR1D2 NUDT5 ORAI1 PAK6 PHF2 PI4K2A POU2F1 PRDM1 PTPN5 RBKS RHAG SLC30A7 SLC4A10 SNX24 SOD2 SYT13 TESK2 TEX14 TRIM68 TRPA1 TSC2 TSLIG3A UCHL5 USP32
Column: 12864_2024_10508_MOESM4_ESM.xlsx-Sheet1-Unnamed_370

Genes (68): ATP1A3 ATP6V1E1 BCS1L CACNA1G CADM4 CALN1 CYP2R1 DCST1 DGKG DHX58 DIRAS2 DNM1L DPP8 EHD3 ELMO3 EPHA1 EPHA3 FARSB FASTK FGFR4 FST GCC2 GCKR GPHN HIPK3 HMG20A HSF1 INHBB ITSN2 KEAP1 KIF22 KLF6 MAF MBD1 MEPCE MIXL1 MYO1H NANOG NCOA2 NFIL3 NIPAL1 NKX6-1 NR1H2 NRAP NRG1 OLIG1 P2RX2 PAN3 PHF8 PI4K2B POU2F3 PRDM15 PTPN9 RFK RHBG SLC30A8 SLC4A3 SNX25 SOD3 SYT17 TEX14 TFRC TRIM72 TRPC1 TSLIG3B TYR UMODL1 USP34
Column: 12864_2024_10508_MOESM4_ESM.xlsx-Sheet1-Unnamed_371

Genes (67): ATP2A2 BCS1L BMS1 CACNB3 CALR3 CASP9 CYP39A1 DCTD DGKH DHX8 DIRAS3 DNM3 DPYS EHD4 EPHA2 EPHA4 EPN3 FANCG FBXL19 FER FICD FURIN GCG GCLM GRK2 HK1 HMGA1 ING5 INSL6 JMJD6 KIF23 KLF7 LATS1 MAFA MCM10 METTL16 MKX MYO5B NCOA2 NEUROD1 NFIX NIPAL2 NKX6-3 NR1H4 NRCAM NRP1 OLIG2 PANK1 PANX2 PHYH PIK3C2A POU3F1 PRDM16 PTPRA RHCE RIOK1 SLC30A9 SLC4A5 SNX27 SORD SYT2 TGFBR1 TIAM1 TRIM9 TRPC3 TYROBP USP35
Column: 12864_2024_10508_MOESM4_ESM.xlsx-Sheet1-Unnamed_372

Paper: PMC11167949 (part 12 of 24)
